Source: Rummagene, which extracts columns of genes from supplementary tables. Genes are given as human symbols even where the study used another organism, and not in the table's order.

Genes (493): AARS1, ABCD1, ABL1, ACER2, ACLY, ACOT11, ACTA1, ACY3, ADAMTS3, ADGRA2, ADGRB1, ADRA2A, AGO1, AGTR2, AHR, AKT1, ALDH1A2, ALDH4A1, ALDOC, ALX1, ANOS1, ANXA1, ANXA2, ANXA5, APAF1, APOBEC3C, APOBEC3G, APOC2, APOD, APP, AQP1, ARF6, ARHGAP15, ARL2, ASIC1, ATM, ATP12A, ATP6V1H, AURKA, B2M, B9D1, BAG4, BANK1, BBS2, BCL2, BDH1, BMF, BMP6, BMP7, BNIP3, BPI, BPY2C, BST1, C3, C5AR1, CA2, CACNA1D, CALM1, CAMK2D, CAMK2G, CASP3, CAV3, CCDC125, CCDC66, CCDC88C, CCL21, CCL8, CCN1, CCN3, CCNB1, CCND2, CD36, CDCA2, CDK5RAP1, CELA1, CENPX, CHRNA10, CLASP1, CLIC4, COLEC12, CPAP, CRYL1, CSNK1D, CSRP3, CTDSPL2, CTSH, CUL1, CX3CL1, CXCL11, CXCL12, CYFIP1, CYP1B1, DAAM1, DDIT3, DEFA1B, DEGS1, DERA, DHX38, DLG4, DMRT1, DNAJA3, DNER, DNM2, DNTT, DOCK1, DOCK2, DPY30, DRD2, DRD4, DSG1, DSTYK, DVL1, DYNC1H1, EDN1, EDN2, EGFR, EMP2, EN1, EP300, EPS8, ESPL1, ESRP1, ETV2, EXOSC2, EXPH5, EYA1, FAM3A, FASTKD4, FBXW7, FGA, FGD1, FGF21, FGFR3, FGG, FKBP1B, FLRT2, FMN1, FMR1, FOLR1, FOXG1, FOXO1, FUT7, GADD45A, GADD45B, GALNT12, GALNT3, GATA3, GCK, GDF2, GDI1, GDNF, GFI1, GH1, GID8, GJA1, GLRX, GMNN, GNAI1, GNG3, GNL3, GPER1, GPR18, GPR37L1, GPR4, GPSM3, GREM1, GRIN2B, GRIPAP1, GRM6, GSK3A, GUCA1A, H2AC25, HBB, HDAC1, HDAC2, HEATR3, HEY2, HFE, HLA-DRB1, HLA-E, HMGA2, HNRNPA2B1, HNRNPF, HOOK2, HRAS, HSP90AB1, HSPA2, HSPBP1, ID1, IDO2, IFITM1, IFNA13, IFNE, IL10, IL15, IL17A, IL2RB, IL6, IL6ST, IL7, IMPA1, INSM1, ITCH, ITGA1, ITGAV, JADE1, JAG1, JARID2, KCNE1, KCNE2, KCNH2, KCNH4, KCNQ4, KCTD19, KIF20B, KIF5A, KIT, KMT2C, KNG1, KRT20, KRT27, LAMP3, LAX1, LCE3C, LCK, LILRA5, LMF1, LPXN, LRP1, LTF, LTN1, LY6G6F, MAFG, MAN2B1, MAP3K7, MAPK1, MAPK8IP1, MAST1, MAT1A, MAU2, MBNL1, MCOLN3, MECP2, MEF2A, MEIS2, MGMT, MICALL2, MPO, MRPL24, MRPL37, MST1R, MTBP, MTMR4, MUC1, MYH10, MYO9A, NCLN, NDEL1, NDST1, NEFL, NEUROD1, NFATC2, NIBAN2, NKX3-1, NLE1, NOS1, NOS2, NPAS4, NPPA, NPRL3, NPY2R, NR0B1, NR1D1, NR1H4, NR2F6, NR4A2, NTRK2, NTRK3, NUMBL, NUP85, OPA1, OR51B6, OR51M1, OR5M1, ORAI2, OSTN, OTUD4, OVOL1, P2RX5, P2RX7, P2RY1, P3H1, PAK1, PANK1, PATZ1, PAX1, PCBP2, PCDHA9, PDCD4, PDE3B, PDE6B, PDE8A, PDE9A, PDPK1, PDZD11, PFKL, PIAS1, PIGR, PIK3CG, PKD2, PLA2G4F, PLCG2, POC1A, POGLUT1, POLR2D, POLR2H, POLR3H, PPARA, PPARD, PPP1CA, PPP1CB, PPP1R9B, PPP2R5B, PRKAR1B, PRKCE, PRKN, PRMT2, PSD2, PSMB10, PSMB4, PSMB8, PSMC1, PSMC3IP, PSMD11, PTCHD3, PTEN, PTN, PTPN22, PTPRG, PTPRN, PTX3, PXN, PYCARD, RAB25, RAB27A, RAB27B, RAB4B, RAB6D, RASSF2, RBM4, RBPJ, RDX, RECQL4, REM2, RERE, RGS10, RGS2, RHOQ, RIPK1, RNASET2, RNF20, RNF216, ROCK1, ROR1, ROR2, RPL29, RPL31, RPS15, RPS2, RPS3, RTN4, RUNX1, S100A8, SAFB2, SAMHD1, SASH1, SCN2B, SEMA3E, SEMA4C, SEMA7A, SERPINB9, SERPINE1, SERPINF1, SGTA, SH3GL2, SIN3A, SIRT3, SIRT4, SKIL, SLA2, SLAMF8, SLC12A1, SLC16A14, SLC22A13, SLC25A12, SLC25A32, SLC29A1, SLC30A2, SLC6A4, SLC8A1, SLITRK5, SLX1B, SLX4, SMAD3, SMAD4, SMAD6, SMAD7, SNCA, SNX10, SOCS5, SORL1, SOX10, SPAG1, SPC24, SPDL1, SPP1, SPRR2E, SPTA1, SPTBN5, SSBP3, SSH2, STAC, STAP1, STARD13, STIL, STK24, STK3, STT3B, SUMO1, SWAP70, SYT17, SZT2, TAS2R50, TBC1D1, TBC1D21, TBK1, TBX2, TBXA2R, TENT4A, TFAP4, TFDP1, TFRC, TGFB1, THRA, THRB, TIAL1, TICRR, TIGIT, TLN1, TLR2, TLX2, TMEM131L, TMEM231, TMIGD3, TNFSF13, TP53INP1, TPD52, TPPP3, TRAPPC3, TREM2, TRIM58, TRIP6, TRPC6, TTBK1, TYW1, UBE2N, UBQLN1, UGT2B15, ULK3, UNC13D, UNC5B, USO1, USP14, USP25, VAMP7, VCX, VEGFA, VIT, VPS35, VWA1, VWF, WASHC5, WASL, WDTC1, WHRN, WRN, XPC, YES1, ZC3H12D, ZIC1, ZP3, ZP4, ZRANB3
Column: bt-30-1-98-supple2.xlsx-GO_BP-Unnamed_274

Genes (491): ABAT, ABCC8, ACKR4, ACTC1, ADAMTS12, ADAMTS2, ADGRG1, ADNP, ALDH1A1, ALG9, ALS2, ANXA2, ANXA3, ANXA5, AOC1, APLNR, APOB, APOC3, APOD, APP, APRT, ARC, ARF1, ARF6, ARID3A, ASS1, ATG5, ATP1A4, ATP2B4, ATP5F1A, ATP5F1C, BAG5, BAX, BCL11A, BCL11B, BCL6, BIK, BMP2, BMP7, BOK, C15orf62, CACNG5, CACYBP, CALM2, CARD11, CASP8, CASQ1, CBFA2T3, CBS, CCDC40, CCL11, CCL25, CCND2, CCND3, CD1D, CD40, CD80, CDC20, CDH1, CDK5RAP2, CEACAM1, CFH, CLEC3B, CLOCK, CNOT10, COQ10A, CROT, CSNK2A2, CTNNBIP1, CTRB1, CTSS, CUL3, CUL7, CXCL8, CYFIP2, CYP39A1, DAB1, DAXX, DBF4B, DDIT3, DDRGK1, DDT, DDX21, DERL2, DICER1, DMAC2L, DMBT1, DMD, DNAH11, DNAH5, DNM3, DPYSL2, DR1, DRAXIN, DRC5, DRD3, DSC1, DSG2, DTNBP1, DTX3L, DUOX1, DUS2, DVL2, E2F1, EDN2, EDN3, EFTUD2, EGR2, EIF2S1, ELANE, ELOVL5, EMP2, EN2, ENHO, ENSA, EPAS1, EPHA4, EPN1, ERBB2, ERO1A, ESR1, ETV4, EVPL, EYA2, F11R, FBXO7, FGB, FGF2, FGFR2, FKBP6, FLRT1, FOLR2, FOXE1, FOXJ1, FURIN, FZD4, GALT, GAPT, GARNL3, GAS6, GATA2, GATA4, GCG, GCNT1, GDF2, GDF7, GDNF, GFI1, GFRA1, GGA1, GGT1, GHRHR, GHRL, GIGYF2, GIMAP8, GINS4, GJB5, GLUD1, GMFG, GOLGA2, GPR68, GREM1, GRIN2C, GRK5, GRM7, GSK3B, GSKIP, GTF3C5, GTSE1, GUCA1B, H2AB2, HAS2, HAUS5, HDAC9, HGF, HGS, HLA-DRB3, HLA-E, HLA-F, HNRNPH1, HNRNPU, HOXA2, HSD17B12, HSPD1, HTR5A, IBTK, IDE, IFNA14, IFNK, IFNL2, IFT140, IGF1, IHH, IK, IL10, IL18, IL1A, IL27RA, IL2RG, IL7R, IMP3, ING2, INS, ITGA4, ITGB1BP1, ITPKB, KARS1, KASH5, KCNH3, KCNJ1, KDM4C, KDSR, KIF5C, KIFC1, KLC2, KLHL20, KMO, KNTC1, KRTAP4-8, LAMTOR1, LARP1, LCN2, LDHAL6A, LINGO1, LPAR1, LPCAT1, LPL, LRIG1, LRP4, LRTOMT, LTN1, LYN, MAGEA2B, MANBA, MAP1A, MAP1LC3A, MAP3K7, MAPT, MARVELD3, MAT2A, MAVS, MC3R, MCIDAS, MDFI, MDGA1, MEF2C, METTL4, MFF, MGAT2, MGST1, MINAR1, MKI67, MLH3, MLYCD, MRPL51, MSH4, MSTN, MT3, MYCBP2, MYH11, MYO9B, MYOCD, MYOZ1, NAA11, NAB2, NABP2, NANOS1, NCAPH, NCR3, NECTIN2, NEDD4, NEDD4L, NEK2, NEUROD2, NFE2L1, NKAP, NLRP2B, NMT1, NOG, NOL8, NOS3, NOTCH1, NPSR1, NPY2R, NR4A3, NRARP, NRF1, NTRK3, NUDT21, NUMA1, NUP210, NUP58, OBSL1, OPRK1, OR51M1, OR51Q1, OR9G1, P2RX7, P2RY2, PAFAH1B1, PALM, PARP10, PAX5, PDE12, PDK2, PDK4, PDPK1, PDX1, PECAM1, PFKM, PIK3CA, PINX1, PKD2, PLA2G1B, PLXNB2, PMEPA1, PNP, PNPT1, POC1A, POFUT1, POFUT4, POLR2E, POLR2I, POU3F1, PPARD, PPARG, PPIL2, PPM1E, PPP1CC, PPP1R1B, PPP2R5C, PPP3CA, PRDX2, PRKAA2, PRKAR2A, PRKCG, PRKCZ, PRMT1, PRMT8, PRNP, PRR5L, PSAPL1, PSMA3, PSMB5, PSMB9, PSMC1, PSMC2, PSMD12, PTCH1, PTPN5, PTPRM, PTX3, PUM1, RAB11A, RAB21, RAC1, RANBP3L, RARA, RBMY1A1, RETREG1, RGS4, RHOA, RICTOR, RNF125, RO60, ROR2, RORA, RPA4, RPL31, RPL32, RPS27L, RPS3, RPS6, RRBP1, RUFY3, RUNX3, RYR2, S100A9, SART1, SCN4B, SEC16B, SELE, SENP1, SERINC5, SERPINB10, SERPINB2, SERPINB5, SERPINF2, SFN, SGPL1, SH3GL3, SH3PXD2B, SHH, SHLD2, SIDT2, SIGLEC15, SIN3A, SIPA1L3, SIRT1, SKAP1, SKI, SKP1, SLBP, SLC12A2, SLC16A12, SLC30A1, SLC30A3, SLC39A3, SLC7A5, SLC8B1, SLC9A1, SLX1A, SMAD4, SMAD7, SMARCB1, SMTNL2, SNX6, SOD1, SOX4, SPARC, SPEM1, SPRR2F, SPTAN1, SRGAP1, SRR, STATH, STC1, STING1, STK38L, STK4, SYK, SYT17, TAPBPL, TARDBP, TBPL1, TBX20, TBX5, TELO2, TENM4, TFDP2, TGFB1, THPO, THY1, TIMELESS, TLR10, TLR4, TMEM38A, TMF1, TNF, TNFSF14, TNFSF4, TNN, TOGARAM1, TP53INP2, TRIM2, TRIM27, TRIM37, TRIM5, TRIM8, TRPV2, TRPV3, TRPV4, TSC1, TSSK2, TULP3, UBA52, UBE2V1, UBQLN1, UGT2B17, UHRF1, UNC93B1, USP47, USP6, UTRN, VAMP4, VANGL2, VEGFD, VMA12, VPS37C, WLS, WNT2, WWTR1, XBP1, XCL1, XCR1, XRCC3, ZAP70, ZC3H15, ZEB1, ZFAND1, ZNF622
Column: bt-30-1-98-supple2.xlsx-GO_BP-Unnamed_275

Genes (480): ABHD12, ACTA1, ACTG1, ADAM17, ADGRA2, ADGRE1, AGER, AGRN, AGT, ALDH1L2, ALG13, AMFR, ANAPC15, ANAPC2, ANG, ANXA3, ANXA6, APBB1, APC, APOA1, APOD, APOE, APPL2, ARFGEF3, ARHGAP40, ARRB2, ASCL1, ATOH1, ATP1B1, ATP1B4, ATP2B4, ATP8A2, B4GALT2, B4GALT6, BAG2, BBC3, BBS4, BECN1, BICC1, BLOC1S2, BMP2, BMPR1B, BRAF, BTBD3, BTK, BUB1, C1QBP, C9orf72, CACNB2, CACNB3, CACNG4, CAPN3, CARTPT, CASP9, CASQ2, CAT, CBFB, CCDC125, CCL13, CCL2, CCND3, CCNE1, CD209, CD3E, CD40, CD40LG, CD86, CD9, CDC26, CDKL5, CEMIP2, CHRDL1, CKAP5, CLASP2, COBL, CPSF6, CREB3L1, CRIPTO, CROT, CTNNBIP1, CTRL, CUL1, CUL5, CX3CL1, CXCL12, CXCL9, DAB2, DCHS1, DCXR, DDT, DDX1, DENND1B, DENND5A, DHX36, DIXDC1, DLGAP5, DLL1, DMAP1, DMPK, DNAJA1, DNAJC18, DNM2, DNMT3L, DOK6, DPEP1, DPP4, DPYSL3, DRAXIN, DRC4, DRD2, DSG1, DUSP22, DVL3, DYSF, E2F3, EDN1, EDN3, EDNRB, ENPEP, EPHA5, EPHB1, ERBB4, ERP44, ETHE1, ETV5, EVL, EXOSC3, EYA3, F2, F2RL1, FAAH, FAM86B2, FBXW7, FCN3, FDXACB1, FERRY3, FFAR3, FGF10, FGF9, FGFR4, FIGNL1, FIS1, FKBP1B, FKBP8, FLG, FNTB, FOXJ1, FYN, GAD1, GADD45B, GAMT, GAPDH, GATA3, GATA6, GCGR, GCLC, GDI1, GDNF, GFRA2, GGT1, GHSR, GIGYF2, GJB2, GKAP1, GLUL, GPR183, GPR6, GREM1, GRHL2, GRIN2D, GRM8, GRN, GSG1L, GSTO1, GTF3C3, GTPBP3, GUCY2F, H2AB1, HAP1, HES5, HLA-DRB4, HLA-E, HMGB1, HNF1B, HOMER1, HOXA2, HPCA, HSD3B7, HSF4, HTR6, IDH1, IFNA16, IFNG, IFNL3, IFT20, IFT54, IFT57, IL10, IL1A, IL1B, IL20, IL20RB, IL3, IL36B, IL9, ILF2, ILK, INHA, INHBA, INPP4A, INS, INTU, IRF1, ITGAM, ITGB1BP1, JAG1, JAG2, KCNJ2, KCTD11, KCTD15, KDM1A, KDM4C, KDM6A, KIF14, KIF25, KIF2B, KIF4B, KL, KYAT1, LCLAT1, LETM1, LGMN, LMTK2, LRP1, LRP6, LRRC4C, MAP3K1, MAP3K5, MAP6D1, MAPT, MASTL, MBD2, MBNL1, MDGA1, MDM2, ME1, MECP2, MED1, MEF2C, MGST1, MGST2, MKKS, MPI, MPPE1, MR1, MRPL20, MRPL30, MRTO4, MSH6, MT1A, MTHFD1L, MYC, MYL2, MYOC, MYT1L, NANOS3, NBN, NCKAP1L, NDRG4, NECTIN2, NEK5, NELFE, NEUROG1, NFKB1, NHERF1, NIPAL1, NLRC4, NLRP14, NOD2, NONO, NOP53, NOTCH1, NPM1, NR1H4, NR2E1, NRP1, NSMF, NUDT17, NUP37, NUP88, OBSL1, OPA1, OPRM1, OR51I1, OR51Q1, OR5AK2, OSM, OVOL2, P2RX7, P2RY4, PAFAH1B1, PAK1, PAM, PARM1, PATL2, PAX7, PCM1, PCSK6, PDGFB, PDGFD, PDGFRA, PDK4, PEX5L, PFN1, PFN4, PHF13, PIH1D1, PIK3C3, PIP, PLA2G2A, PLA2G3, PLA2G6, PLCG1, PLK1, PLXNA1, PMPCB, POLDIP2, POLE4, POLR2F, POLR2J, PP2D1, PPAT, PPP1R15B, PPP2CA, PPP2R5D, PRKAB2, PRKAG2, PRKAR2B, PRKG1, PRKN, PRPF3, PRUNE2, PSEN1, PSMA4, PSMB10, PSMB6, PSMC2, PSMC3, PSMD13, PTEN, PUM2, QRSL1, RAB11FIP5, RAB13, RAB1A, RAB1B, RAC3, RAD54L, RARG, RASAL1, RASIP1, RB1, RBP4, RBPJ, RC3H2, REST, RGS17, RGS4, RHOA, RILPL2, RIOK2, RNF31, ROPN1B, RORA, RPL32, RPL34, RPS3, RPS6KB1, RPS7, RRM1, RRP36, RYR1, S100A10, S100A12, SAV1, SBDS, SCN5A, SEC16A, SEC62, SELENOT, SEMA6A, SEMG1, SERPINF1, SERPINI1, SHOX2, SIGLEC7, SIN3A, SIRT1, SIRT5, SIX3, SKP2, SLA2, SLC12A3, SLC16A11, SLC25A12, SLC26A3, SLC30A4, SLC38A1, SLC39A2, SLC39A9, SLC40A1, SLC7A8, SMARCD3, SMURF2, SNCA, SNX12, SOD3, SORL1, SPI1, SPIDR, SPO11, SPP1, SPRR2G, SPTB, SPTLC2, SPX, STK11, STK24, STX16, SUFU, SYK, TACR2, TARBP2, TBX20, TDRD7, TECR, TFPI, TH, TIAM1, TIPE2, TIPE3, TLR10, TMEM161A, TMPRSS3, TNF, TNFSF13, TNFSF4, TNP1, TNRC6B, TOLLIP, TRIM72, TSPAN12, TUBB, TWIST1, TYRO3, UBB, UCN, UFD1, UGT1A4, USP2, USP22, USP25, USP47, VANGL2, VDR, VPS13A, WIPI1, WNT7B, XCL1, YBX1, YWHAE, ZBTB16, ZC3H11A, ZC3H12A, ZDHHC17, ZEB2, ZNF207, ZNF536, ZNF568, ZNRF1
Column: bt-30-1-98-supple2.xlsx-GO_BP-Unnamed_276

Genes (484): AADAT, AARS1, ACD, ACOT11, ACVR2A, ADAM17, ADGRB3, AGER, AGO3, AGRP, AGT, AGTR2, AIFM1, AK3, AKAP6, AKAP8L, AKR1C3, AKT1, ALDH5A1, ALK, ALKAL1, AMH, ANAPC4, ANGPT1, ANO6, ANXA2, ANXA3, APBB2, APP, ARID1A, ARRDC3, ASAH1, ATG9B, ATP11C, ATP13A2, ATP1B2, ATP5MF, ATP8A2, AUH, AVP, B3GAT3, B4GALT5, BAD, BARHL2, BBC3, BCL9, BICDL2, BMP4, BMP8A, BMPR2, BNIP1, BNIP3, BRCA1, BTG2, BUB1B, CACTIN, CALM2, CALM3, CAMK1, CAMK2A, CAPN1, CARD11, CARD8, CASR, CASTOR2, CATIP, CAV1, CBR3, CCDC88B, CCL14, CCL2, CCL5, CCN1, CCN3, CCNE1, CCR2, CD4, CD40LG, CD74, CDC25B, CDC50A, CDCA8, CDH23, CEMIP, CEP290, CERS6, CFB, CITED1, CLASP2, CLCF1, CNOT9, COMMD1, COX5A, CPEB3, CREB3L2, CREBZF, CRIPTO3, CTBP1, CUL3, CUL4B, CUL7, CUL9, CX3CL1, CXCR2, CXCR3, CYB5A, DAG1, DCTPP1, DDAH1, DDIT3, DDX1, DDX39B, DDX3X, DDX52, DENND6A, DGKQ, DMTN, DNASE1, DNMT3A, DONSON, DPP6, DRD1, DRD2, DRD3, DSCAM, DSPP, DVL1, DYSF, ECPAS, ECT2, EFNA1, EIF4A2, ENDOG, ENDOU, ENPP1, EP300, EPHB1, EPHB2, ERC2, ERO1A, ETV6, F11R, F2, F2R, FABP4, FBXL20, FCHSD2, FEZF1, FGF10, FGF19, FGF20, FGFR1, FGG, FIGNL1, FJX1, FOLR3, FOXM1, FOXO4, GAB1, GAD2, GATA4, GCK, GCLM, GDNF, GFAP, GFRA3, GHRL, GIP, GJB3, GLTPD2, GMFG, GMPS, GNAI2, GPSM1, GSK3A, GTF2H1, GUCY2D, H1-10, H3C15, HAAO, HACD3, HAND1, HCK, HDAC7, HEY1, HFE, HIF1A, HIVEP3, HLA-DRA, HLA-DRB5, HMBOX1, HMGB1, HMGCR, HOMER2, HOXA7, HPN, HRAS, HTR2B, HTT, IFI16, IFNA1, IFNA17, IFNL1, IFRD1, IL12A, IL15, IL1B, IL1RAP, IL2, IL37, IL3RA, IMPDH1, INHBA, INHBB, INPP5D, INSIG1, IRAK4, IRF6, ITCH, ITGB1, JAK2, KCNJ3, KCNK2, KCNK4, KCNQ1, KDR, KIF14, KIF22, KIF26B, KLF4, KLHL17, LAT, LCK, LDLRAP1, LRP1, LRP12, LRP5, LSM14A, LTBP4, MAP3K21, MAP3K4, MAP4K4, MAPK1, MAS1, MAST3, MBD5, MBP, MC3R, MCTS1, MECP2, MEF2C, MEOX1, MGST1, MGST3, MICB, MINAR1, MMP12, MMP9, MRPL27, MST1, MSTN, MT1B, MYBL1, MYL3, MYLK2, NBDY, NCOR1, NDST1, NECAB2, NEDD4L, NEDD9, NEFH, NF1, NFE2L2, NFKBID, NFKBIZ, NFYA, NGF, NME9, NOLC1, NOP10, NOS3, NPHS2, NR1I3, NRK, NRP1, NSL1, NSUN2, NUMA1, NUMB, NUP188, NUP98, OC90, OGT, OPRM1, OPRPN, OR1C1, OR51I1, OR51I2, OR5B2, OXCT1, OXCT2, P2RX3, P2RY11, PACSIN3, PAFAH1B1, PAK1, PAK2, PALM, PAM16, PAQR3, PARL, PAX1, PBX1, PCID2, PCNA, PDGFD, PDGFRB, PDK2, PDPK1, PELI3, PFN1, PFN2, PFN3, PINX1, PLA2G12A, PLA2G1B, PLA2G5, PLCE1, PLCG2, PLCL1, PLXNA2, PLXND1, POLR2G, POLR2K, POM121, POT1, PPARG, PPM1D, PPM1L, PPP1R13B, PPP2R1A, PPP2R5E, PPP3CB, PRELID1, PRKAG3, PRKRA, PRND, PSMA5, PSMB10, PSMB7, PSMC1, PSMC2, PSMC3, PSMC4, PSPC1, PTCH1, PTK2B, PTPRR, PYGO2, RAB13, RAB2A, RANGAP1, RANGRF, RAP1A, RB1, RBPJ, RCC2, RELN, RETN, RFWD3, RHBDD1, RHOQ, RNF11, RNF215, ROCK1, RORC, RPL23, RPL34, RPL35A, RPS6KA1, RPS8, RRM2, RRM2B, RYR1, S100A8, SCAF11, SCN5A, SEMG2, SERPINB13, SERPIND1, SERPING1, SERPINI1, SIPA1L1, SIRT4, SKI, SLC12A4, SLC39A1, SLC39A12, SLC44A1, SMAD7, SMARCAD1, SMARCB1, SMO, SNU13, SNX3, SOCS1, SORD, SORT1, SOX4, SPATA22, SPINK1, SPRR3, SPTBN1, SPTSSA, SRC, SRPK2, STAP1, STMN4, STX11, SWAP70, SYNGAP1, SYT8, TACR1, TAL1, TAOK2, TARDBP, TBC1D12, TBL1X, TESC, TFRC, TGFB1, TIFAB, TIMP3, TIPARP, TKFC, TLR4, TLR9, TMC8, TMEM119, TMEM38A, TMEM59, TMIE, TNF, TNFAIP3, TNFRSF1B, TNFSF12, TNP2, TOMM7, TOPAZ1, TOR1AIP2, TP53, TRAK1, TRIM25, TRIM44, TRPC4AP, TRPM8, TUBA4A, TUSC3, TYMS, UBC, UGT1A1, UNC13A, USP10, USP3, USP46, USP47, UTRN, VANGL2, VEGFA, VLDLR, VPS36, VPS4B, VTCN1, WDR35, WNT1, WNT5B, WNT9B, WRAP53, WWC1, YWHAH, ZFHX3, ZNF703, ZP3
Column: bt-30-1-98-supple2.xlsx-GO_BP-Unnamed_277

Genes (481): ABAT, ABCA12, ABCB11, ABHD3, ABL1, ACE, ACSM3, ACVR1, ACVRL1, ADGRL1, ADRA2C, AGFG1, AGO4, AGT, AKR1C3, AKT2, ALKAL1, ANKRD17, ANTKMT, ANXA3, APOA2, APOBEC3A, APOE, APOH, AR, ARC, ARG1, ARHGEF2, ARHGEF4, ARID1A, ARID4A, ARPIN, ASB4, ATG5, ATP1B3, ATP2A1, ATP6AP1, ATP6V1B1, AURKB, B4GALT1, BAG2, BAG3, BBS7, BCL11A, BEND6, BGLAP, BIRC6, BMP2, BMP4, BMP5, BMPR2, BNIP2, BOK, BRCA2, BRD4, BRSK1, BRSK2, BTK, C2CD3, CACNA1C, CACTIN, CALM3, CALR, CAMK2D, CAPNS1, CASP1, CASP8, CATSPER4, CAV2, CCDC47, CCL11, CCL15, CCL19, CCL2, CCL3, CCN2, CD209, CD6, CDC42, CDC6, CDK5R1, CDK5RAP3, CFAP157, CROT, CTSB, CUL1, CUL4A, CXCR5, CYLD, DAB2, DAGLA, DAO, DCAF1, DCTPP1, DDX3X, DDX5, DENND5A, DGKQ, DHDDS, DHX35, DICER1, DKKL1, DMTN, DNASE1L3, DOCK3, DOCK7, DRD1, DRD2, DRD3, DSP, DUS4L, DUSP1, DVL2, DYNAP, DYNC1LI1, E2F1, EFNB1, EGF, EIF4E, ENY2, EPCAM, EPGN, EPHA1, EPHA2, EPHA4, EPHB2, EPS8, EPS8L2, ERI1, F2R, F2RL1, FABP1, FAT1, FBXO5, FGFR3, FGG, FIS1, FN1, FNDC4, FOLR1, FOS, FOXC2, FOXP1, FOXP3, FRK, FTO, FUZ, FZD1, G6PC1, GALR2, GAS2L3, GATA2, GATA3, GDF10, GFAP, GGA1, GGA3, GH1, GHRH, GJB2, GLCE, GPC3, GPR174, GRM5, GSK3B, GTF2H2, HEATR1, HFE, HIPK2, HLA-G, HMGB2, HMGCR, HMGN2, HMOX1, HNF1B, HOMER1, HOXB3, HPRT1, HRAS, HS3ST2, HSD17B11, HTR2A, ID1, IFNA2, IFNA21, IFNG, IFT57, IGFBP5, IKBKG, IL10, IL12B, IL1B, IL2, IL20, IL36A, IL4, IMPACT, IMPDH1, IMPDH2, INCENP, INHBB, INPPL1, INS, IRS2, ITGB2, JAG1, JAK3, KAT2A, KCNIP2, KCNJ4, KIF2A, KIF5A, KLK3, KLRK1, KMT5C, KPNA6, KPNB1, KYNU, L1CAM, LCN2, LEMD3, LGR4, LPAR1, LRP6, LRRC52, LRRTM1, LTBP2, LURAP1, MACROH2A1, MAP1LC3B, MAPK3, MASTL, MATN1, MC4R, MCPH1, MCTP1, MDFI, MECOM, MEF2A, MEN1, MEOX2, MET, MIF, MKNK2, MMD, MNDA, MOAP1, MPL, MPO, MRE11, MRPL35, MST1R, MT1E, MTBP, MTG2, MTMR2, MTOR, MUC19, MYOG, NAF1, NANOS2, NCKAP1L, NCS1, NDEL1, NDUFA13, NEB, NEFL, NEK1, NFASC, NFYB, NGF, NNT, NOG, NONO, NOP53, NOX4, NPTN, NPY2R, NQO2, NR1D1, NR1H4, NR2F6, NR4A3, NR6A1, NRK, NTN1, NUP188, ODF2, OGDH, OPA1, OR1A2, OR51E2, OR51I2, OR52D1, OR5B12, OSM, OXT, P2RX4, P2RY1, PAK3, PARPBP, PAX2, PAX8, PBLD, PCDHB16, PDE5A, PDHA1, PDK1, PDPK1, PDX1, PFN2, PGAM1, PICK1, PID1, PIGP, PIK3CA, PINK1, PIP4K2A, PKD1L1, PLA2G3, PLAGL2, PLXNB1, PLXND1, PML, POLR2H, POLR2L, POMT2, PPARG, PPL, PPM1F, PPP1R10, PPP1R11, PPP2CA, PPP2R2D, PPP6R3, PRDX2, PRKCB, PRKCD, PRTN3, PSEN1, PSMA6, PSMB8, PSMC3, PSMC4, PSMC5, PSME1, PSRC1, PTCH1, PTGS2, PTN, PXN, RAB23, RAB39A, RAC1, RAET1G, RAP1B, RARA, RBP4, REC8, RHOA, RHOBTB1, RHOJ, RILPL1, RIPOR1, RNF220, RNF8, RPL35A, RPL37, RPS6KB1, RPS9, RRP8, RXRA, RYR2, S100A10, SAA1, SAGE1, SBDS, SC5D, SCGB2A1, SDAD1, SDC4, SELENOK, SENP1, SERPINA5, SERPING1, SERPINI2, SF1, SFN, SH3YL1, SHANK1, SHANK2, SHMT1, SIN3A, SIRT3, SLC26A3, SLC38A9, SLC39A14, SLC39A5, SLC40A1, SLC6A17, SLC6A20, SLIT2, SMARCA4, SMC5, SMG1, SMG7, SNX1, SOSTDC1, SOX15, SOX8, SPARC, SPIDR, SPINK2, SPP2, SPTBN2, SRD5A1, SS18L1, ST14, STAR, STOML2, STX10, SYNGAP1, TACR3, TBPL1, TBX18, TCAP, TERF1, TFAP2B, TGFB1, TH, THNSL2, THOC6, TIGIT, TLR4, TLR9, TMBIM4, TMED6, TMEM108, TMEM176A, TNFSF9, TNIP2, TNP1, TNR, TOGARAM1, TOP2A, TOX3, TP53, TP53BP2, TPCN1, TRIL, TRIM5, TRPM4, TRPV6, TSPAN8, TTBK1, TWSG1, TXN2, TYMS, TYRO3, UBE2N, UBQLN2, UBR4, UBXN1, UCP2, UQCC2, USP8, VAMP8, VCAM1, VEGFD, VPS4A, VPS9D1, WIPF2, WNT2, WNT5A, WWTR1, XRCC2, ZBTB20, ZHX3, ZNF175, ZNF580, ZNF655
Column: bt-30-1-98-supple2.xlsx-GO_BP-Unnamed_278

Genes (482): ABCA12, ABCD1, ABL1, ABL2, ACSM2B, ACTB, ACTN3, ACVRL1, ACY1, ADAM9, AFF4, AGFG2, AGRP, AGTR1, AHI1, AIFM1, AKT1, AMACR, AMER3, AMOT, ANKRD1, ANXA2, ANXA4, ANXA5, AP5Z1, APLNR, APOBEC1, APOBEC3F, APPL1, ARF6, ARHGEF10, ARHGEF7, ARID3A, ASAP1, ASNS, ATP1A4, ATP5F1A, ATP5F1D, ATP6V0D2, AVP, BBC3, BBS9, BCL2, BECN1, BHLHA15, BLOC1S3, BMAL1, BMP6, BRAF, BRCA1, BRIP1, C1QA, C1QBP, CACNA1D, CALM1, CAMK2D, CAMSAP2, CAPN3, CARD11, CASP2, CASP3, CASR, CAV1, CBFB, CBR1, CCL11, CCL13, CCL16, CCL21, CCL3, CCL4, CCN1, CCNH, CDC20, CDC42EP5, CDC42SE1, CDK5R1, CEMIP2, CENPQ, CFH, CKLF, CLASP2, CLEC11A, CLIC5, CLN8, CNBP, CNOT7, CNOT8, CREB3L3, CRIPTO, CTSA, CTSD, CTTN, CUL4B, CXCL12, CXCL17, CXCR4, DAD1, DARS1, DAXX, DCLK3, DDX5, DERL1, DGUOK, DKK1, DLG5, DNM3, DPP4, DRD1, DRD2, DRD3, DSCAML1, DUSP3, DVL3, DYSF, ECE2, ECHDC2, EDEM3, EDN1, EFNB1, EFNB2, EI24, EIF4EBP1, ELAC1, ENPP2, EPHA1, EPHA3, EPHA4, ERCC1, ESR1, ETAA1, ETFBKMT, EVX1, F2RL2, FABP2, FASLG, FBXL3, FFAR2, FGFR2, FHL2, FIGNL1, FKBP1A, FLNA, FOLR2, FOS, FOSB, FOXA2, FOXS1, FZD2, FZD4, FZD6, GADD45A, GAMT, GATA3, GCNT1, GCNT2, GDF15, GDI1, GH2, GHR, GHRHR, GHRL, GHSR, GLI2, GLIPR2, GLRX2, GPC2, GPD1L, GPI, GPR12, GPS2, GRB7, GSAP, GSTM2, GTF2H3, GUCA1C, HAND2, HBEGF, HCRT, HEY2, HGF, HGS, HIGD1A, HK1, HLA-DMB, HMGA1, HMGA2, HMGB1, HOXB4, HP, HRG, HRH2, HSD17B14, HTR2B, ID2, IFNA4, IFNB1, IGF1, IGL, IHO1, IKBKB, IL10RB, IL12RB1, IL17C, IL17RB, IL20RA, IL4R, IMPDH2, INHBC, INS, INSIG1, INSIG2, INSL3, INSR, IPO4, IPO5, IRF4, ISL1, ITGB3BP, ITIH6, JAG1, JAK2, JUP, KARS1, KCNG2, KCNH4, KCNJ5, KCNK9, KDM6B, KIF18A, KIF5C, KLHL21, KLHL22, KMT2A, L1CAM, LAMA2, LATS2, LCE1A, LETM1, LGR4, LIN7C, LSM14A, LTF, MACROH2A1, MAGI3, MAP4K4, MAPK8, MATN2, MAVS, MCFD2, MDK, MEF2C, MEGF8, MEOX2, MFNG, MGAT5, MIP, MME, MOG, MPST, MRNIP, MSX2, MT1F, MTCL1, MTFR1, MTHFD1L, MYH6, NAA40, NABP2, NAGA, NDUFA13, NDUFV2, NEO1, NFYC, NGF, NGFR, NHERF1, NIM1K, NKAP, NLRP9, NNT, NODAL, NOS1, NOVA1, NPNT, NPY5R, NR0B2, NR1D2, NR4A2, NREP, NSFL1C, NUBP1, NUP62, OASL, OGT, OPA1, OR2F1, OR52D1, OR52H1, OR5AN1, OXTR, P2RX7, P2RY12, P4HA2, PACSIN1, PAFAH1B1, PAK1, PAWR, PAX2, PCGF2, PDHA2, PDIK1L, PDK2, PDP1, PDZK1, PEBP1, PELI1, PHACTR4, PIK3C2A, PIK3CB, PIK3R5, PLA2R1, PLAUR, PLG, PLSCR5, PLXNA1, PLXNB3, PNPLA8, POLR2E, POLR2I, PPM1D, PPM1F, PPP1R16B, PPP2CA, PPP2R1A, PPP3CA, PRKAA1, PRKCD, PRMT7, PSMA7, PSMB9, PSMC2, PSMC4, PSMC5, PSMC6, PSMD9, PSME2, PTBP3, PTPN2, PTPN3, PTPRD, PYCARD, RAB11A, RAB13, RAB22A, RAB27A, RAC2, RAD23A, RADX, RARG, RARRES2, RASD1, RB1, RBBP5, RBMY1B, RBPJ, REG3A, RETN, RGN, RHOG, RLIM, RNF115, RNF125, RPL13A, RPL37, RPL37A, RPS14, RPS6KA6, RUNX1, RXRA, RYR3, SAXO2, SC5D, SCD, SCGB2A2, SCT, SDAD1, SEC61A2, SERBP1, SERP1, SETD1B, SFRP1, SH3GLB1, SHISA8, SHMT2, SIGLEC9, SIRT1, SIX6, SLC1A2, SLC25A18, SLC25A23, SLC30A10, SLC36A2, SLC66A1, SLC7A2, SLC8A1, SLITRK3, SLN, SMAD3, SMARCA5, SMARCC1, SMTNL1, SMYD2, SNAP25, SNRNP35, SNRPB, SNX2, SNX3, SOCS5, SOD2, SPAST, SPI1, SPINT1, SPP1, SPTBN5, SRGAP2, STAT3, STEAP2, STOM, STX18, SUPT6H, SYNGAP1, TBX21, TCF7L2, TEK, TERF2, TEX2, TGFB1, TGFBR1, THBD, THOC1, THRAP3, TICAM2, TICRR, TLR2, TLR9, TMBIM1, TMOD2, TNF, TNFSF13, TNFSF14, TNIK, TNP2, TOM1L2, TP73, TRH, TRIM8, TRPC3, TTK, TUBG1, UBASH3B, UBE2V1, UBQLN2, UCP1, UCP3, USP24, VAV1, VCL, WDR46, WDR59, WDR77, WDR90, WNT10A, WNT3, WNT7B, WRAP73, YTHDC1, YWHAH, ZBTB7B, ZC3H12A, ZFP36L1, ZNF385A
Column: bt-30-1-98-supple2.xlsx-GO_BP-Unnamed_279

Genes (479): ACHE, ACO2, ACTA2, ACTN2, ACVR1B, AGT, AGTR1, AIF1, AK3, AKIRIN2, AKT1, ALDH5A1, ALKAL2, ALOX12, ANKS1A, APCS, APOBR, APOE, APPL2, APRT, ARHGAP4, ARHGAP44, ARID4A, ASNS, ATF3, ATP6V1C2, ATP6V1G1, ATXN7L3, AVPR1A, BAD, BAG6, BCR, BMP7, BMPER, BRWD1, C1QTNF12, C5AR1, C5AR2, CAPG, CARHSP1, CASP2, CASP3, CASQ1, CAV3, CBS, CCK, CCL1, CCL17, CCL21, CCL24, CCL25, CCL3, CCL5, CCL7, CCM2, CCNJ, CCT6A, CD19, CD274, CD53, CD74, CDC73, CDK1, CDT1, CEACAM1, CELF4, CELSR1, CER1, CFHR1, CHD1L, CHID1, CHMP2A, CHRNA9, CLDN18, CLEC4E, CLMN, CNOT12, CTSE, CUL1, CXCL10, CXCL6, CXCL8, DDIT3, DDRGK1, DDX60, DHFR, DICER1, DLG5, DOC2B, DRD1, DRD2, DRD3, DRD4, DSCAM, DUSP1, DVL1, DYRK1A, DYSF, ECM1, EDN3, EDNRB, EFNB2, EGF, EGFR, EIF2AK3, EIF4EBP2, EIF6, ELOC, ELOVL2, ELOVL6, ENG, EPHA3, EPHA4, EPHA8, EPHB1, ERAL1, ERCC2, ESR2, EXO1, EYA1, EYA4, F2RL1, FABP3, FBXW8, FGF22, FIS1, FKBP1A, FKBP1B, FLNA, FLOT2, FLRT3, FOSB, FOXB1, FOXD1, FOXO1, FOXP1, FOXP3, FURIN, FXYD1, FYN, GAB1, GAMT, GART, GAS6, GBF1, GDF2, GEMIN7, GFAP, GHR, GHRL, GHSR, GJA1, GJA10, GLI3, GP6, GPLD1, GPR65, GRID2, GSDMD, GTF2H4, GUCY1A1, GZMA, H1-7, H4C15, HABP4, HAMP, HCRTR1, HDAC9, HERC1, HES1, HES3, HEYL, HHEX, HK2, HLA-DPA1, HNF4A, HNRNPA1, HNRNPUL1, HOXB8, HP1BP3, HPGD, HPN, HRAS, HSF1, HSPB1, HTR2C, IBTK, ID4, IFNA5, IFNG, IFT54, IGBP1, IGHMBP2, IGLL1, IL12B, IL13, IL17RC, IL20RB, IL38, IL5, IL6, IMP4, INPP5K, INSM1, INSRR, ITGA1, ITGAL, ITGB3BP, JAM3, JUN, KAT6B, KCNH3, KCNIP3, KCNJ6, KCNK2, KDM4A, KDM4C, KDM4D, KDM5A, KIT, KLHL20, KLK3, KPNB1, KRT20, LAMB2, LAMP1, LARP1, LBP, LCE1B, LDOC1, LEF1, LGR4, LILRA5, LPCAT4, LRP1, LSM14A, LYN, MAEL, MAP1S, MAP4K4, MAPDA, MAPK11, MAPK8IP2, MATN3, MAZ, MCCC2, MECP2, MEIKIN, MFAP2, MGAT1, MIA3, MIB1, MIF, MLLT1, MME, MMP8, MMP9, MORC1, MRPS17, MSL1, MSRB1, MT1G, MTF2, MTMR2, MUC1, MYF6, MYOC, NAF1, NBN, NCAPD2, NCKAP1L, NDUFAF1, NEDD4, NFATC4, NKX2-2, NLGN1, NLRP10, NMNAT1, NOS3, NOTCH1, NOVA2, NPC1, NPTN, NR1D2, NT5C3A, NTF3, NTSR1, NUDT15, NUP160, OPA1, OPRL1, OR2B6, OR4D10, OR52H1, OR52N4, OR8U1, OTX1, P2RX1, P2RX4, P2RY1, PAFAH1B1, PAK3, PARP10, PAX6, PCNT, PCYT1A, PDCD1LG2, PDHB, PDPK1, PDX1, PHF8, PIK3CA, PIK3CD, PIK3CG, PLEK, PLOD3, PLXNA2, PNPLA2, PNPT1, POLR2D, POLR2F, PPM1B, PPP1R16A, PPP2R1A, PPP3CB, PPP4C, PRPF19, PSMB1, PSMC3, PSMC5, PSMC6, PSMG2, PTEN, PTH, PTPRF, PYHIN1, RAB7A, RAB8B, RAC3, RBFOX1, REG1A, RELB, RFTN1, RFX2, RGL3, RGS2, RMC1, RNF26, ROCK2, ROPN1B, RPL23, RPL37A, RPL38, RPS15, RTF1, RTN4R, RUNDC1, RYBP, RYR1, SCD, SDK1, SELENOS, SEMA4G, SERPINA10, SERPINF2, SERPING1, SESN2, SF3B1, SFPQ, SFRP2, SH3GLB1, SH3KBP1, SHQ1, SHROOM2, SIGIRR, SKA1, SKAP1, SKAP2, SKIL, SLA2, SLC24A5, SLC25A2, SLC25A38, SLC25A48, SLC26A3, SLC30A1, SLC30A8, SLC5A8, SLC8A3, SLPI, SMARCD3, SMOC2, SNCA, SNRPD3, SOCS5, SORL1, SOX9, SPCS2, SPIDR, SPP2, SPRED1, SPTA1, SRC, SREBF1, STAP1, STAR, STEAP2, STK4, STN1, STT3A, STX2, STXBP1, SUV39H1, SYCP3, SYF2, SYT7, TAB3, TAC1, TBXA2R, TCL1A, TEC, TERF2IP, TERT, TET1, TET3, TEX15, TFAP4, TFPI, TGFB1I1, TGFBR2, THOC1, TLR3, TMEM176B, TNF, TNFRSF14, TNFRSF19, TNFRSF21, TNFSF9, TNKS, TNKS2, TRAF2, TRMT1, TRPC5, TRPC6, TRPM5, TSPO, TTLL6, UBA52, UBE2B, UBQLN1, UCHL1, UCP2, VAMP8, VCAM1, VEGFA, VPS13C, VPS13D, VPS28, VPS37D, VPS41, VPS4A, VTCN1, WBP2, WDPCP, WDR20, WDR70, WIPI2, WNT11, WNT3A, WNT5A, WWTR1, XKR9, XPO5, ZBTB20, ZC3H12A, ZFAND5, ZFYVE1, ZMIZ1, ZSWIM8
Column: bt-30-1-98-supple2.xlsx-GO_BP-Unnamed_280

Genes (468): ABCA12, ABHD17A, ACADVL, ACE, ACOT1, ACP5, ACTC1, AGT, AGTR2, AMD1, AMPH, ANG, ANGPT4, ANKRD1, ANXA2, ANXA5, ANXA7, APBA1, APBB1, APOE, APOM, APP, APPL2, AQP1, ARHGAP4, ARHGEF16, ARHGEF39, ARID1A, ARL6IP1, ARNT2, ARPIN, ARRB1, ASCL2, ASS1, ATAD3A, ATAD5, ATF4, ATG14, ATM, ATP5F1E, ATP6V0A2, ATXN3L, AURKB, BAD, BBS7, BCL2, BHMT, BIRC2, BLM, BMPR2, BRCA1, C1QA, C4BPB, CACNA2D1, CACNG4, CADM1, CAPRIN2, CASQ2, CAT, CBFB, CBL, CC2D2A, CCL18, CCL19, CCL2, CCL24, CCL3, CCS, CD276, CDK1, CEACAM1, CELF6, CFHR2, CLDN18, CLSTN1, CLTRN, CPPED1, CRBN, CTNNB1, CTSG, CUZD1, CX3CL1, CXCL11, CXCL9, CYBA, CYFIP1, CYP39A1, DAP, DBH, DCXR, DDX3X, DGKI, DHODH, DHRS11, DHX58, DKK1, DMTN, DNAJA1, DNAJB2, DNAJC5, DOK7, DRD1, DRD2, DRD3, DRD4, DRD5, DTX1, DUSP3, DZIP1L, ECT2, EDNRB, EED, EEF1A2, EFNB3, EGFR, EGR1, EIF4G1, ELOB, EPHA4, EPM2AIP1, EPO, EREG, ERN1, ESCO2, ESRP1, ESRRA, EXOSC3, EYA1, EZH1, EZR, F3, FABP5, FBH1, FBXO2, FBXO4, FETUB, FKBP1B, FLNB, FLRT2, FNBP1L, FOS, FOXO3, FSD1, FSHB, FXN, FXYD2, FXYD3, FZD4, GABPA, GAS6, GATA2, GBA1, GCLC, GDF6, GDPD3, GEMIN6, GET1, GFI1, GHRHR, GHRL, GIP, GLO1, GP6, GPR17, GPS2, GREM1, GSDME, GUCY1B1, H1-0, H1-7, HAVCR2, HCRT, HCRTR2, HEATR1, HECW1, HEY2, HIF1A, HLA-DPB1, HNRNPK, HPGDS, HRG, HSF1, HSP90AA1, HTRA2, HYAL2, IAPP, IFNA6, IFNW1, IFT54, IFT81, IHH, IKBKB, IL10, IL13, IL13RA2, IL1B, IL1RAPL2, IL4I1, IL5RA, IL6, INPP5J, INPP5K, INS, INSR, IRF1, IRS1, IRX3, ITGAM, JAGN1, JAK2, JAK3, KALRN, KANK2, KCNIP2, KCNJ8, KCNK2, KCNV2, KCTD13, KCTD6, KDM5A, KIF13B, KIF14, KIF3B, KIR2DL4, KIRREL1, KLC3, KRT2, KRT8, LAMTOR4, LATS1, LATS2, LCE1C, LCN2, LDOC1, LGALS9, LIMA1, LIN7A, LPAR3, LRP6, MACROH2A2, MAP3K12, MAP4K3, MAPK8IP1, MAPKAPK5, MBL2, MCPH1, MEF2C, MESD, MFRP, MGME1, MICAL2, MMD2, MMP2, MMP9, MORF4L2, MRE11, MRM3, MRRF, MS4A1, MT1H, MTNR1B, MUC2, MYOZ2, NANOS3, NDP, NDRG4, NECTIN3, NEK10, NF1, NFIB, NKX6-1, NLGN3, NOG, NOP53, NOTCH2, NPFF, NPHP1, NPLOC4, NPR1, NPTN, NSDHL, NTRK1, NUP62, OPRM1, OR1J4, OR4C16, OR4D9, OR52N4, OR56B2, OSTM1, OXA1L, P2RX3, P2RX4, P2RY2, PAFAH1B1, PAM, PARP16, PBK, PCK1, PCM1, PCSK6, PDCD4, PDILT, PDK1, PGM2, PHOX2B, PIDD1, PIF1, PIK3R1, PINK1, PIP4K2B, PIP5K1A, PITX2, PKD1, PKP2, PLA2G2C, PLA2G3, PLA2G6, PLEKHG5, PLOD1, PLXNB1, POLR2G, POLR2H, POLR2J, PPARD, PPEF2, PPM1F, PPP3CA, PPP3R1, PRDM9, PRKACA, PRKCI, PRNP, PSMB10, PSMC4, PSMC5, PSMD1, PTGIS, PTK7, PTPN22, PTPRO, PUM2, PYDC1, RAB11A, RAB7B, RAD51, RALGAPB, RAP2C, RASA3, RBM8A, RC3H1, REC8, RELA, RGS4, RHAG, RHNO1, RHOA, RIMS1, RINT1, RIPK1, ROBO1, ROCK2, RPL38, RPL39, RPP14, RPS16, RRP7A, RUBCN, RYBP, RYR2, SART3, SCGB1A1, SEC22B, SEC61A1, SEMA3E, SERPINB12, SERPINC1, SERPINF2, SETDB2, SFRP1, SHC2, SHH, SIGIRR, SLC25A21, SLC25A33, SLC25A5, SLC2A1, SLC30A1, SLC35A5, SLC39A12, SLC39A4, SLC46A2, SLC7A8, SLC8B1, SLIT2, SMC5, SMG6, SMURF1, SNCA, SNX1, SOS1, SPANXB1, SPAST, SPI1, SPOCK1, SPTAN1, SRF, SSH2, SST, ST8SIA2, STIM1, STK26, STMN1, SUCLA2, SULT1A3, SULT2B1, SUMO2, SUSD4, SYNJ1, TADA2A, TARDBP, TBCD, TBX20, TCIM, TEK, TEX14, TFB1M, TFDP1, TFDP3, TFPT, TGFB2, TGFBR3, THBD, THUMPD1, TIAM1, TIMP4, TLR4, TMEM86B, TNFAIP3, TNFRSF14, TNFRSF21, TNFRSF6B, TNKS, TNN, TRPC6, TRPM1, TRPM2, TTLL5, UBE2V2, UBQLN2, UNCX, UQCRQ, VDAC3, VEGFA, VILL, VTN, VWC2, WDR62, WNT1, WNT3A, WNT5B, WNT7A, XCL1, YBX1, ZC3H12A, ZDHHC9, ZFPM2, ZNF219
Column: bt-30-1-98-supple2.xlsx-GO_BP-Unnamed_281

Paper: PMC8724844 (part 84 of 138)
